Paper: PMC3226290
Source: Rummagene, which extracts columns of genes from supplementary tables. Genes are given as human symbols even where the study used another organism, and not in the table's order.

Column: scrt60.nxml--Official_symbol
Caption: the most prominently up- and downregulated, as well as selected, genes of interest. Table **6**  Hormone-responsive and additional genes of interest: GeneChip and real-time PCR dataaSBPLAMP3LPLSERPINA1ABCA3HIF3aMAOAABCA1NR4A2ALDH1bGAPDH
Genes (8): ABCA1 ABCA3 GAPDH LAMP3 LPL MAOA NR4A2 SERPINA1
